Paper: PMC11402047
Source: Rummagene, which extracts columns of genes from supplementary tables. Genes are given as human symbols even where the study used another organism, and not in the table's order.

Column: main.nxml-Table_1-Gene
Genes (9): CDK1, AURKA, TOP2A, MELK, BUB1, FOXM1, CCNA2, CDC20, BUB1B
